Gene lists read by software from the paper's tables and supplementary files (Rummagene). Names were converted to human gene symbols, whatever the organism studied; row order is not kept.

Genes (5): IL10, IL17A, IL2, IL4, IL6
Column: medi-102-e33439.nxml--Unnamed_0
Caption: than the levels in those with depressive episodes in the MDD group (P < .0**5**)  Comparison of cytokine levels between MDD- and BD-associated depressive episodesMann–Whitney U testIL-6IL-10IFN-γIL-4TNF-αIL-2IL-17IL-12

Paper: PMC10101271
